Paper: PMC8766470
Source: Rummagene, which extracts columns of genes from supplementary tables. Genes are given as human symbols even where the study used another organism, and not in the table's order.

Column: 41467_2022_27962_MOESM4_ESM.xlsx-2c-f-Figure_2c-f_ZFD-induced_base_editing_efficiencies_at_each_base_position_within_the_spacer
Genes (7): C3, C4A, C2, C7, C12orf57, C9, C6

Column: 41467_2022_27962_MOESM4_ESM.xlsx-3b-g-Figure_3b-g_mitoZFD-induced_base_editing_efficiencies_at_each_base_position_within_the_spacer
Genes (7): C9, SUPT20H, C5, C2, C4A, C3, C6
